Paper: PMC9875310
Source: Rummagene, which extracts columns of genes from supplementary tables. Genes are given as human symbols even where the study used another organism, and not in the table's order.

Column: mmc6.xlsx-Supplementary_Table_5-Unnamed_2
Caption: Supplementary Table 5List of human proteins that harbour LLPS driving regions, and that have CCRpct assigned and their association with different clinical conditions
Genes (54): SFPQ SQSTM1 TIA1 DDX4 HNRNPD NUP98 APP FMR1 HNRNPA1 LAT DYRK1A SPOP WASL CCNT1 LGALS3 DDX3X DAXX AGO2 SYN1 UBQLN2 ELN MORC3 RBM14 YTHDF1 TP53BP1 YTHDF2 NONO GATA3 NPHS1 CGAS FUS CBX5 CBX2 U2AF2 BRD4 ESR1 DYRK3 TAF15 TARDBP EWSR1 NPM1 KHDRBS1 MED1 GRB2 PRNP HSPB2 TNRC6B SYN2 CPEB3 SOS1 ZFP36L1 MATR3 YTHDF3 NCK1

Column: mmc7.xlsx-Supplementary_Table_6-Unnamed_4
Caption: Supplementary Tables 6List of human clinical conditions (ClinVar) and associated proteins which are involved in driving LLPS
Genes (29): DDX3X PRNP SPOP TIA1 APP NUP98 MATR3 SQSTM1 GATA3 TARDBP DAXX CBX2 FMR1 SYN1 U2AF2 SOS1 UBQLN2 LAT ELN ESR1 HNRNPA1 AGO2 FUS DYRK1A NONO NPM1 NPHS1 KHDRBS1 TNRC6B
